Gene lists read by software from the paper's tables and supplementary files (Rummagene). Names were converted to human gene symbols, whatever the organism studied; row order is not kept.

Genes (6): PALLD, EGR1, OSBPL10, NIBAN1, EPHA2, ACTC1
Column: JCMM-24-5375.nxml--Gene
Caption: prognostic model for 1,3,5 years of OS with 4 genes was constructed: ACTC1 + FAM1**2**  Univariate Cox proportional hazard regression analysis and LASSO of 7 genesHR (95%CI)ACTC1EPHA2OSBPL10FAM129AEGR1PALLD

Paper: PMC7205833
